Paper: PMC10031414
Gene lists read by software from the paper's tables and supplementary files (Rummagene). Names were converted to human gene symbols, whatever the organism studied; row order is not kept.

Column: v1.xml-Table_2-Unnamed_0
Genes (13): CCR7 CD38 CD4 CD69 CTLA4 ENTPD1 ICOS IL7R NT5E SELL TIGIT TNFRSF18 TNFRSF4
